Paper: PMC5593692
Gene lists read by software from the paper's tables and supplementary files (Rummagene). Names were converted to human gene symbols, whatever the organism studied; row order is not kept.

Column: oncotarget-08-57889.nxml--Disease_relevant_gene
Caption: transverse/descending colon cancer resection with biopsy demonstrating poorly-differentiated, high-grade adenocarcinoma with lymph-vascular invasion (staged T3N**1**)  Mutations detected in the patient and their functional implication statusKRASTET2BRCA2CEBPACTNNB1FBXW7TP53ARID1AASXL1CDH1MLH1NOTCH2ALKARID2ATRBARD1CTNNA1ESR1FGFR3IL7RIRF4IRS2JAK1JAK2KDM6AMLL2MYCMYCNNF1NOTCH1NTRK3PIK3CGPIK3R1PTCH1RB1RUNX1T1SETD2SPENTGFBR2
Genes (38): MYCN, IL7R, ASXL1, NTRK3, ESR1, PIK3CG, ATR, ALK, TP53, CEBPA, PIK3R1, PTCH1, NOTCH1, ARID1A, NOTCH2, CTNNB1, TET2, RB1, BARD1, IRS2, IRF4, CDH1, KDM6A, MYC, TGFBR2, BRCA2, SETD2, SPEN, KRAS, MLH1, RUNX1T1, ARID2, NF1, JAK2, FGFR3, JAK1, FBXW7, CTNNA1
